Source: Rummagene, which extracts columns of genes from supplementary tables. Genes are given as human symbols even where the study used another organism, and not in the table's order.

Genes (12): MMP1, UNC5B, ROBO1, ITGA3, MMP14, ITGAM, ITGA2, CD151, ITGA5, ADAM9, ITGAV, ITGB5
Column: 12967_2024_5493_MOESM2_ESM.xlsx-Sheet1-Table_S1_Risk_coefficients_for_each_gene

Paper: PMC11293133
